Paper: PMC4989457 (part 1 of 6)
Source: Rummagene, which extracts columns of genes from supplementary tables. Genes are given as human symbols even where the study used another organism, and not in the table's order.

Column: 13073_2016_339_MOESM3_ESM.xls-BRCA_M-hugo_id
Genes (200): ACTL6A, ADHFE1, ADIPOR2, AGER, AHRR, AIRIM, AKAP7, ALDH3A2, ANKRD23, ARFRP1, ARHGAP22, ARHGAP24, ARHGAP44, ARHGAP5, ASRGL1, ATG4A, ATXN7L2, BBS5, BRME1, CACNB2, CCDC152, CCN5, CD200, CDH23, CDK11B, CENPP, CEP68, CHN2, CHST12, CLK2, CLPTM1, COL13A1, COL24A1, COL27A1, CPLX1, CTH, CXXC5, CYB5R5, CYFIP2, CYP26B1, CYRIA, DCAF4, DEDD, DEF6, DENND1C, DHRS4L2, DHRS7, DIS3, DMTN, DRC8, DSE, E2F5, EIF4E3, EIF5, ELMO3, EME1, FADS2, FAM131B, FAM161A, FAM219A, FAM221A, FCGR2A, FCGR2C, FGFR4, FKRP, FLYWCH1, FZD3, GGT1, GLS2, GMEB1, GORAB, GPR155, GPRASP1, GRAP2, HES6, HLA-G, HLF, HSD17B1, IBA57, IFI44L, IFT52, IGF2BP2, IKBKB, IL1RAP, KEAP1, KLHDC1, KREMEN1, KRTCAP3, LCOR, LIMS1, LRRK2, LUC7L2, MAP2, MAP3K13, MEIS1, MIPOL1, MKRN1, MLLT3, MMAB, MNS1, NABP1, NADK, NAGA, NCAM1, NKIRAS2, NME6, NUP58, ORC1, OSCAR, PABIR3, PALM, PAQR6, PCYT2, PDE1B, PDE8B, PDGFD, PDZD4, PFDN6, PGBD3, PHLDB3, PLK4, PMEPA1, POU2F2, PPAN, PPARG, PRDM16, PRICKLE1, PRKACB, PROCA1, PTK2B, PTK6, PTPN22, RAB40B, RASSF4, REC8, REV1, RGS11, RIPOR2, RMDN3, RNF24, RPL14, RPS6KA1, RPS6KA4, RTL10, RUBCNL, SECISBP2, SEPSECS, SERTAD4, SH2D3C, SH3RF2, SIGIRR, SLC12A4, SLC25A18, SLC25A24, SLC2A11, SLC51A, SLC67A1, SLC6A6, SLC8A1, SLC9A5, SMIM8, SOX7, SPACA9, SPATA6L, SPIN2B, ST8SIA1, STARD5, STBD1, SWT1, SYDE1, TAOK1, TBC1D10C, TBC1D25, TFEC, THEM4, TLCD3A, TM7SF2, TMEM108, TMEM198, TMEM266, TOX2, TPK1, TRABD, TRAPPC12, TRMU, TRPV4, TSPAN7, TVP23A, TYMP, UBE3D, UCHL1, UHRF1, UNKL, XRCC3, XRCC4, ZNF19, ZNF2, ZNF460, ZNF565, ZNF595

Column: 13073_2016_339_MOESM3_ESM.xls-BRCA_N-hugo_id
Genes (6): CACNB4, LYRM9, RASA3, SH2D2A, SHE, SYN1

Column: 13073_2016_339_MOESM3_ESM.xls-BRCA_S-hugo_id
Genes (290): ABCA2, ACER3, ACSS3, ADGRG6, ADIPOR2, AGAP4, AGER, AHRR, AIRIM, AKAP7, ALDH3A2, ALPK1, ANK3, ANKRD23, ANKRD6, ANKS3, ARFRP1, ARHGAP24, ARHGEF1, ARHGEF6, ASRGL1, ATG4A, ATXN7L2, BAALC, BAG4, BBS5, BLNK, BRME1, BTBD9, BTN2A1, C11orf68, C3orf18, CACNB2, CCDC138, CCDC77, CCN5, CCNE1, CD200, CD46, CDH23, CDK11B, CENPP, CEP68, CEP97, CHMP5, CHN2, CHST12, CIT, CLDN15, CLK1, CLK4, CLPTM1, CMIP, COL13A1, COL24A1, COL27A1, COX10, COX18, CPLX1, CPSF4, CRACD, CSTF1, CXXC5, CYB5R5, CYFIP2, CYP26B1, CYRIA, DCAF4, DEDD, DEF6, DENND1C, DIS3, DMTN, DPH1, DSE, DUSP19, EGFLAM, EGFR, ELMO3, EME1, EPOR, EPS15L1, FADS2, FAM107A, FAM131B, FAM161A, FAM221A, FCGR2A, FCGR2C, FCMR, FDXACB1, FERRY3, FGFR4, FIGNL1, FKRP, FLYWCH1, FOLH1, FTO, GALK2, GGT1, GMEB1, GON4L, GORAB, GPR180, GRAP2, GUCY1B1, HES6, HEY2, HLA-G, HNRNPUL1, HSPH1, HVCN1, IBA57, IFFO1, IGF2BP2, IKBKB, IL1RAP, IL34, IRF5, KCNAB1, KEAP1, KLHDC1, KREMEN1, KRTCAP3, LAMA2, LEPR, LIMS1, LRP2BP, LRRK2, LYSMD4, LZIC, MAD1L1, MAGED2, MAP2, MAP3K13, MAPRE2, MEIS1, MKRN1, MLLT3, MMAB, MRO, MS4A7, NABP1, NADK, NAGA, NAT9, NCAM1, NCEH1, NFKBID, NLGN3, NME6, NR4A1, NRXN2, NUP58, NXPE3, ORC1, OSCAR, PABIR3, PALM, PAQR6, PARP3, PARVB, PCYT2, PDE4A, PDE5A, PDE7B, PDGFD, PDZD4, PFDN6, PGBD3, PHF7, PIDD1, PIMREG, PLK4, POLL, PPAN, PPARG, PPIG, PRDM16, PRICKLE1, PRKACB, PRMT3, PROCA1, PRPF39, PRR19, PRR29, PRX, PSD3, PTK2B, PUF60, RAB40B, RAD1, RAD54L, RBMXL1, RBPJ, RELL2, REV1, RIPOR2, RNF24, RNFT1, RNMT, RNPC3, RPL14, RPL3, RPL9, RPS6KA1, RPS6KA4, RTKN2, RTL10, RUBCNL, SBNO2, SCML1, SEPHS1, SEPSECS, SERPINB8, SERTAD4, SGMS2, SH2D3C, SH3RF2, SH3YL1, SHF, SIGIRR, SLC11A1, SLC25A18, SLC25A24, SLC2A11, SLC44A2, SLC51A, SLC67A1, SLC6A6, SLC8A1, SNCA, SOX7, SP1, SPIN2B, ST8SIA1, STARD5, STMN1, STOML2, STRIP2, SWT1, SYBU, SYT15, TAF1A, TAOK1, TBC1D10C, TBC1D25, TCP11L1, TEPSIN, TFEC, TGFA, THEM4, TIAM2, TLCD3A, TMEM198, TMEM260, TMEM266, TMPPE, TMPRSS13, TOP1MT, TOX2, TPK1, TPRG1, TRABD, TRAPPC12, TRIM13, TRMU, TRPV4, TSPAN7, UBE3D, UCHL1, UHRF1, UNKL, USP31, VAMP1, WSB1, XG, XRCC4, ZBTB37, ZFP2, ZNF146, ZNF2, ZNF473, ZNF484, ZNF565, ZNF566, ZNF583, ZNF714, ZNF763, ZSCAN5A

Column: 13073_2016_339_MOESM3_ESM.xls-BRCA_T-hugo_id
Genes (12): C20orf204, CHIC1, COL24A1, FMO3, IBA57, LRRC8D, NEGR1, NPIPB5, PRR16, RIMS3, SLC16A3, TPRG1

Column: 13073_2016_339_MOESM3_ESM.xls-COAD_M-hugo_id
Genes (85): ACKR4, ANK1, ANKRD6, AOAH, APOM, ARHGAP15, ASB2, ATP8B3, C19orf44, CA9, CAPS2, CASP1, CBS, CCT6B, CDNF, CEP112, CHST12, CYB5R5, DCLK2, DENND2C, ECI2, FAM169A, FCRLB, FOLR2, FSD1, GHR, HSPA12B, IL10RA, IL21R, ITPRIPL1, JAML, KCNIP3, KLHDC1, LCK, LDLRAD4, LRRC34, MAGED2, MAGED4B, MAP9, MCM8, MIS12, MSR1, MYBBP1A, NAGS, OTUD4, PCBP3, PDCD1, PDCD1LG2, PIGW, PRDM16, PROC, PROM1, PSTPIP1, PTPN22, RAB19, RADX, RAPGEF4, RASA3, SERPINB8, SERPINB9, SH3BGR, SLC14A1, SLC37A2, SLC4A11, SLC51A, SLFN13, SMAD9, SOX7, SPART, ST3GAL3, ST6GALNAC3, SYN1, TNFRSF10C, TNFSF15, TRAF1, TXK, ULK3, WDR31, ZBTB22, ZNF135, ZNF385A, ZNF461, ZNF488, ZNF595, ZNF596

Column: 13073_2016_339_MOESM3_ESM.xls-COAD_N-hugo_id
Genes (118): ABLIM3, ACKR4, ADGRF4, AGAP4, AGER, ALDH1L2, ALG6, ARTN, B3GALT5, BAIAP3, C16orf86, C4BPB, CAP2, CAPS2, CASP1, CCL28, CCT6B, CCZ1B, CD247, CDNF, CFL2, CHRNA10, CIITA, CLCN6, CLEC4A, COLEC11, CPEB3, CPT1C, DBNDD1, DHRS2, DRC4, DUSP15, EGFL8, ELP5, EPHB6, F10, FAM3B, FBXL2, FBXO24, FBXO36, FCMR, FCRLB, FGF1, GARNL3, GPR19, GPSM1, HSPA12B, IGF2BP3, KLHDC1, LAMC3, LCK, LIG4, LTF, MAP1LC3A, MAP9, MAPK10, MCMDC2, MITF, MYL6, NFKBID, NLGN3, NOX4, NRXN2, NUDT12, OBSCN, OLR1, P2RX7, P4HA3, PARP3, PCBP3, PCDH7, PDCD1, PDE1B, PDE4C, PLA2R1, PLAG1, PLEKHG5, PRAM1, PROM1, PSMC3IP, PTGIS, PTGS1, RASA3, REEP2, RORC, RPL14, RPL22L1, SFMBT2, SH3BGR, SLC26A11, SLC4A11, SLC5A9, SOCS6, ST3GAL3, STAC3, SYN1, TCP11L1, TFEC, TIAM1, TLR9, TMEM163, TMEM236, TMEM45A, TNFRSF8, TPM1, TPRG1, TRAF1, TRPV4, USP2, ZEB1, ZFP1, ZNF34, ZNF347, ZNF431, ZNF461, ZNF548, ZNF596, ZNF618

Column: 13073_2016_339_MOESM3_ESM.xls-COAD_S-hugo_id
Genes (168): ACAN, ACKR4, ADAMTS10, ADAMTS17, AGAP4, ALDH3B1, ANGPT2, ANKRD6, APBB3, APOM, ARMH4, ARTN, ASB2, ASTN2, ATL1, ATP1A3, BCL2, BUB1, C16orf86, C19orf44, C19orf47, C7orf25, CA9, CABYR, CAP2, CAPS2, CASP1, CCDC92, CCM2L, CCR6, CCT6B, CD40, CD79A, CD79B, CD84, CDC7, CDNF, CEP112, CFL2, CHRNA10, CHST12, DCLRE1C, DENND2C, DGKA, DGKH, DHRS4L2, DLX4, DNAJC16, DUSP15, DUSP19, EGR3, ENAH, ENDOV, EPHB6, EXOG, FANCA, FBXO10, FCMR, FGF1, FRY, FSD1, GJC1, GLS2, GNG4, GPR68, GRHL3, HEY2, HSD11B1, HSPB7, IL10RA, IL11RA, IRAK4, IRF4, ITPRIPL1, JAML, KCNK7, KHDC4, KLF8, KLHDC1, LAMA2, LANCL1, LCORL, LOX, LRRC34, LTF, LUC7L3, MAGED4B, MAP4K1, MATCAP2, MATR3, MICB, MIS12, MOCS1, MSL3, MTRFR, MYEF2, N4BP2L1, NAGS, NAIP, NFATC4, NME6, NOX4, OGT, PARVB, PDCD1, PDE11A, PDE1B, PIK3R5, PLA2G2A, PMEPA1, POPDC1, PPARD, PPOX, PPP1R16B, PRH1, PROM1, PRR5-ARHGAP8, PSTPIP1, RAB19, RADX, RASA3, RASGRP1, RET, REV1, RTN1, SCNN1D, SEMA6B, SERPINB9, SLC11A2, SLC14A1, SLC25A19, SLC37A2, SLC4A11, SLC51A, SLC6A20, SMARCA1, SPART, SPHK2, SRPX, ST3GAL3, ST6GALNAC3, SYN1, SYNE3, SYT2, TMEM163, TMEM45A, TNFSF15, TOP3B, TPM1, TPST1, TRAF1, TRIM11, TRMU, TXK, TXNDC16, USP2, VCPKMT, VPS29, WDR31, ZBTB43, ZCCHC9, ZFP1, ZNF274, ZNF548, ZNF595, ZNF596, ZNF610, ZNF805

Column: 13073_2016_339_MOESM3_ESM.xls-COAD_T-hugo_id
Genes (238): ACOT7, ACP5, ADGRF4, ADGRL2, AGER, AIF1L, AKAP19, ALDH18A1, ALPL, AMN1, ANGPT2, ANK1, ANKRD23, ANKRD29, APBB1, APOBEC3A, ARHGEF15, ARL13B, ASTN2, ATP1A3, ATP5MF, AXL, B3GNT3, BAIAP3, BCAS1, BCL2, BCO1, BRSK1, C16orf86, C21orf91, C4BPB, C7orf25, C8orf58, CAP2, CCDC171, CCDC40, CCDC78, CCDC82, CCDC88A, CD28, CD84, CDNF, CENATAC, CEP112, CHRNA10, CIDEC, CKMT1A, CMKLR1, CNTNAP1, COL13A1, COL16A1, COLEC11, COLQ, CPT1C, CSF3R, CSMD2, CYP27B1, DISC1, DMD, DNAAF9, DOK7, DSE, DZIP1, EBF1, EDA2R, EGFL7, EGFLAM, ENAH, EPHB6, EXOG, FAM186B, FANCA, FBXO46, FCMR, FGF1, FNIP1, FOXP3, FOXRED2, GATA2, GCNT2, GINS3, GJA5, GPR146, GPR68, GPRASP1, GPSM1, GZMB, HCFC2, HIF3A, HLA-G, HLF, HSF2BP, HSPA12B, HTR2B, HVCN1, IFT52, IL18BP, IL20RB, IRAG2, ITGB7, ITPRIPL1, IZUMO4, JAM3, KBTBD4, KCNIP2, KCNK7, KCP, KIF27, KIF3C, KLHDC1, KREMEN2, LAMA2, LANCL3, LCK, LEPR, LGI4, LHX6, LIMS2, LOX, LOXL3, LPP, LTF, LYVE1, MAMLD1, MAP9, MATK, MIER3, MPP2, MRPL43, MTHFSD, MTRFR, MYBBP1A, MYEF2, MYLK4, N4BP2L1, NCKAP1L, NFS1, NLGN3, NOS1AP, NOX4, NRF1, NRP1, NTRK2, OLFM2, OLR1, ORAI2, P2RX7, PABIR3, PARP3, PAX6, PCDHGB7, PCYOX1L, PDE11A, PDE1B, PEAR1, PILRA, PKD1L1, PLA2G4F, PLEKHG5, PODNL1, POLR3G, POPDC2, POU2F2, PTPRR, RAB36, RASA2, RASA3, RASL12, RGS19, RIMKLB, RNF24, RPL14, RUNX3, SAMD3, SARDH, SCN4B, SCNN1D, SFMBT2, SIGLEC1, SKIL, SLC11A1, SLC12A8, SLC14A1, SLC1A3, SLC2A14, SLC35D4, SLC35G1, SLC4A11, SLC5A9, SLCO2B1, SOCS6, SORBS1, SPART, SPDYE8, SRGAP3, SRPX, ST3GAL3, ST3GAL6, STPG1, SWT1, SYP, SYT17, TDRD6, TGFBR3, TM6SF1, TMEM106A, TMEM45A, TNFRSF8, TNFSF15, TPBG, TPST1, TRIM40, TRMT9B, TRMU, TRPC6, TRPS1, TTYH2, TXNDC16, ULBP2, USHBP1, VNN1, VPS29, WASHC2A, WDR31, WFIKKN1, ZBTB43, ZFP1, ZNF134, ZNF2, ZNF250, ZNF331, ZNF436, ZNF460, ZNF521, ZNF548, ZNF566, ZNF674, ZNF805

Column: 13073_2016_339_MOESM3_ESM.xls-HNSC_N-hugo_id
Genes (17): ADAMTS14, ARHGAP22, BAALC, COLGALT2, DHRS4L2, FBXL16, GARIN2, GPR68, HSPA1L, LYNX1, LYPD5, NKIRAS1, NRXN2, RDH5, RHBDL1, SLC2A5, ZNF256

Column: 13073_2016_339_MOESM3_ESM.xls-HNSC_S-hugo_id
Genes (19): AP4S1, ARID3B, AURKC, CBS, CLHC1, COLGALT2, CPNE5, FSD1, GARIN2, GPR68, NKIRAS1, NRXN2, PKIB, REEP1, TP73, TRABD2A, TRIM11, ZNF256, ZNF596

Column: 13073_2016_339_MOESM3_ESM.xls-HNSC_T-hugo_id
Genes (99): ACHE, ADCY1, ADPRHL1, AKNA, ANKMY1, ARID3B, ARMCX2, ATP2A1, BCL2, BDNF, BLCAP, BMERB1, CACNB1, CBFA2T3, CBS, CDNF, CLHC1, CORO6, DENND1C, DENND5B, DRC8, DUSP19, ELP5, EMID1, ENO3, FAM120C, FGD4, FGF1, FHL1, FLNC, FOLR2, GABRE, GARIN2, GBGT1, GJC1, GNE, GNG4, GPR35, GRIN2C, GSTO2, HEPH, HLA-DQB2, HLA-G, HOXD1, IKBKG, IRF4, LAMA2, LCK, LSMEM1, MAP4K1, MDM4, NOS3, NUDT13, PDE9A, PDLIM3, PIERCE1, PLAC8, PRR29, PTER, PTPN6, RIBC1, RORC, SANBR, SEMA6C, SEPTIN1, SH2D2A, SHE, SIGIRR, SIX2, SLC25A18, SLC2A5, SLC8A1, SMARCD3, SPDYE8, STAC3, SYNM, SYTL3, TDRKH, TLR2, TM6SF1, TMEM182, TNFRSF10C, TNNI1, TNNI2, TNNT1, TP73, TPM2, TRABD2A, TRERF1, TRPM2, TSSK6, WASHC2A, ZNF419, ZNF496, ZNF566, ZNF577, ZNF595, ZNF823, ZNF85

Column: 13073_2016_339_MOESM3_ESM.xls-KICH_S-hugo_id
Genes (368): AADAT, ACHE, ACSL6, ACTR3B, ADAMTS10, ADAMTSL4, ADAP1, ADAT2, ADCY4, ADD3, ADGRD1, ADORA1, AGBL2, AGT, ALDH1L2, ALPL, ANKMY1, ANKRD12, ANKRD65, ANKS1B, ANKZF1, ANO10, AOX1, AQP7, ARHGAP15, ARHGAP32, ARHGAP9, ARHGEF10L, ARMC9, ASB2, ASIC3, ATF7IP2, ATG10, ATP6V0A4, ATP8B3, ATXN3, AURKB, AURKC, BAALC, BAZ1A, BCL6B, BDNF, BEST1, BMF, BTK, BUB1, C19orf47, C1QTNF3, C1QTNF7, C1RL, C1orf159, CA3, CACNA1A, CACNA2D4, CALHM2, CAMK2B, CANT1, CARD14, CASP12, CCDC116, CCDC148, CCDC39, CCDC51, CCDC77, CCNE1, CD27, CD300LF, CD8A, CDCA7, CDK16, CDK19, CDKN2A, CEACAM1, CEACAM21, CEP43, CES3, CHRNA10, CLEC2D, CLEC4A, CLIC5, CMKLR2, COBL, COL8A1, COLGALT2, CPNE5, CRISPLD2, CSTF1, CXCR6, CYP11A1, CYP20A1, CYP26B1, CYP39A1, CYP4V2, CYSLTR1, CYSLTR2, DCPH1, DEPDC1B, DKK2, DLC1, DLGAP4, DMRT2, DNAI7, DNASE1L3, DPEP2, DPP3, DSE, E2F7, EAF2, EBAG9, ECM2, EFNA3, EHF, ELMOD3, EMID1, ENC1, ENTPD8, ESR1, ESR2, EXO1, EZH2, FAM219A, FAM47E, FAM90A1, FANCD2, FAS, FCGR2B, FCGR2C, FGF1, FGF12, FGFR1OP2, FGFR3, FGFR4, FHL5, FMO3, FOLH1, FRY, FYB1, GABPB1, GABRE, GAD1, GAL3ST1, GALNT14, GARIN1A, GAS7, GCNT2, GFI1, GLI3, GPD1, GPX8, GRM8, GSTT2, HAP1, HELB, HEMK1, HES6, HEYL, HJURP, HLA-G, HOXA11, HOXA3, HSPA6, HVCN1, IKBKG, IKZF2, IL15RA, IL1RAP, IL33, INMT, IQCH, ITGA10, JAML, KCNC4, KCNH2, KLHL24, KLHL6, LARP6, LCN10, LEPR, LGALS8, LILRB1, LILRB3, LPAR5, LRRC20, LRRC75A, LRRC8D, LYRM9, MAMLD1, MAP3K6, MAPK10, MCPH1, MCTP2, MEIS3, MESP2, METAP1D, METTL2B, MIPOL1, MMP19, MPP2, MYCN, MYNN, MYO16, NAAA, NAT9, NDC1, NDE1, NEK11, NEK3, NFYA, NLGN4X, NLRC4, NLRP3, NOD2, NOMO2, NOX4, NPAS1, NPIPB5, NR5A2, NRXN2, NT5M, NUDT13, OLFM2, OSBPL6, PALM2AKAP2, PAMR1, PAQR6, PARD3B, PARP16, PARVB, PCDHAC2, PDE1B, PDGFC, PFKFB4, PGF, PHF19, PIF1, PIH1D2, PIK3R5, PJVK, PLCH2, PLPP2, PLXDC1, POLR3G, PPHLN1, PPIL6, PPT2, PRELID2, PRH2, PRKCQ, PRODH, PRSS35, PSPH, PSTPIP1, PTHLH, PUS10, RAB37, RADIL, RANBP17, RASA4, RASGRP2, RBM7, RECK, REPS2, RNF41, RNF6, RNPC3, RPGRIP1, RUNX2, RUNX3, SALL1, SALL4, SAMD13, SARDH, SCRIB, SELL, SERPINF1, SEZ6L2, SGIP1, SHROOM2, SKA3, SLAMF6, SLAMF7, SLC13A3, SLC15A2, SLC1A3, SLC25A14, SLC26A1, SLC38A12, SLC38A9, SLC3A1, SLC47A1, SLC7A8, SLC9B2, SLIT2, SMARCA1, SNCAIP, SPAG1, SPN, STK32C, STON1, SYNE3, SYT6, SZT2, TAF1A, TAOK1, TBXAS1, TCP11L1, TEAD2, TEDC1, TESPA1, TGFBR3, THEM4, TLR2, TLR9, TMCC1, TMEM98, TNFRSF10C, TNFRSF25, TPST2, TRAIP, TRIM22, TRIM37, TRIM6, TRIM7, TRPV1, TSNAXIP1, TSPAN10, TSPAN32, TTLL9, TTYH2, TUBB8, TUBGCP4, TVP23A, UBA3, ULK3, UNK, USP21, USP31, VANGL2, VIPR1, VNN2, WARS2, WDR73, WDSUB1, ZAP70, ZBTB7C, ZCCHC9, ZFP1, ZKSCAN2, ZKSCAN3, ZMYND10, ZNF121, ZNF134, ZNF189, ZNF207, ZNF385A, ZNF408, ZNF431, ZNF445, ZNF557, ZNF568, ZNF771, ZNF780B, ZNF782, ZNF79, ZNF793, ZNF84, ZP3, ZRANB3

Column: 13073_2016_339_MOESM3_ESM.xls-KICH_T-hugo_id
Genes (342): AADAT, ABTB3, ACHE, ACSL6, ADAMTS10, ADAMTSL4, ADAP1, ADAT2, ADD3, ADORA1, AGBL2, AGT, ALPL, ANKMY1, ANKRD12, ANKS1B, ANKZF1, ANO10, AOX1, AQP7, ARHGAP32, ARHGAP33, ARHGAP9, ARHGEF10L, ARMC9, ASB14, ASB2, ASIC3, ATF7IP2, ATP6V0A4, ATP8B3, ATXN3, AURKB, AURKC, BAALC, BCL6B, BDNF, BEST1, BMF, BTK, BUB1, C19orf47, C1QTNF3, C1QTNF7, C1RL, C1orf159, CA3, CACNA1A, CACNA2D4, CALHM2, CAMK2B, CANT1, CARD14, CCDC116, CCDC148, CCDC39, CCDC51, CCNE1, CD27, CD8A, CDK16, CDKN2A, CEACAM1, CEACAM21, CEP43, CES3, CHRNA10, CLEC2D, CLEC4A, CLHC1, CLIC5, COL8A1, COLEC11, COLGALT2, CPNE5, CRISPLD2, CSTF1, CXCR6, CYP11A1, CYP20A1, CYP39A1, CYP4V2, CYSLTR1, CYSLTR2, DENND1C, DEPDC1B, DIS3L, DLC1, DLGAP4, DMRT2, DNAI7, DNASE1L3, DNMT3B, DPEP2, DPP3, DSE, E2F7, EAF2, EBAG9, ECM2, EFNA3, EHF, ELMOD3, EMID1, ENC1, ENTPD8, ESR1, ESR2, EXO1, EZH2, FAM47E, FAS, FCGR2B, FCGR2C, FGF12, FGFR1OP2, FGFR3, FGFR4, FMO3, FOLH1, FRY, FYB1, GABPB1, GABRE, GAD1, GAL3ST1, GALNT14, GARIN1A, GAS7, GHR, GLI3, GPX8, GRM8, GSTT2, HAP1, HELB, HEMK1, HES6, HEYL, HJURP, HLA-G, HOXA11, HOXA3, HSPA6, HVCN1, IKBKG, IKZF2, IL15RA, IL1RAP, IL33, IL3RA, INMT, IQCH, ITGA10, ITIH4, JAML, KCNC4, KCNH2, KLHL24, KLHL6, LARP6, LCOR, LEPR, LGALS8, LILRB1, LILRB3, LPAR5, LPXN, LRP8, LRRC20, LRRC8D, LYRM9, MAMLD1, MAP3K6, MASP1, MCPH1, MCTP2, MEIS3, MESP2, METAP1D, METTL2B, MIPOL1, MMP19, MPP2, MTRR, MYCN, MYNN, MYO16, NAT9, NBPF3, NDC1, NDE1, NEK3, NFYA, NHSL2, NLRC4, NLRP3, NOD2, NOX4, NPAS1, NPIPB5, NR5A2, NRXN2, NT5M, NUDT13, ODAD4, OLFM2, OSBPL6, PALM2AKAP2, PAMR1, PAQR6, PARD3B, PARP16, PARVB, PCDHGA6, PDGFC, PFKFB4, PGF, PHF19, PIF1, PIH1D2, PJVK, PLCH2, PLPP2, POLR3G, PPHLN1, PPIL6, PPT2, PRELID2, PRH2, PRICKLE3, PRODH, PRSS35, PSPH, PSTPIP1, PTHLH, PTPN13, PUS10, RAB37, RANBP17, RASGRP2, RBM7, RBMS3, RECK, REPS2, RNF41, RNF6, RNPC3, RPGRIP1, RUNX2, SALL1, SAMD13, SCOC, SCRIB, SELL, SEZ6L2, SGIP1, SHROOM2, SLAMF6, SLAMF7, SLC13A3, SLC1A3, SLC26A1, SLC38A12, SLC3A1, SLC47A1, SLC7A8, SLC9B2, SLIT2, SMARCA1, SPAG1, SPN, STK32C, STON1, SYT6, SZT2, TAF1A, TBXAS1, TEDC1, TESPA1, TGFBR3, THAP3, THEM4, TICRR, TLR9, TMCC1, TMEM106A, TMEM52B, TMEM98, TNFRSF10C, TNFRSF25, TOX2, TPST2, TRAIP, TRIM17, TRIM22, TRIM37, TRIM6, TRIM7, TRPV1, TSNAXIP1, TSPAN10, TSPAN32, TTLL9, TTYH2, TUBGCP4, UBA3, ULK3, UNK, USP21, VANGL2, VIPR1, VMO1, WARS2, WDR73, WDSUB1, ZAP70, ZBTB7C, ZCCHC7, ZCCHC9, ZFP1, ZKSCAN2, ZKSCAN3, ZMYND10, ZNF121, ZNF134, ZNF189, ZNF385A, ZNF408, ZNF431, ZNF445, ZNF557, ZNF568, ZNF771, ZNF780B, ZNF782, ZNF79, ZNF793, ZNF84, ZP3, ZRANB3, ZSCAN20

Column: 13073_2016_339_MOESM3_ESM.xls-KIRC_M-hugo_id
Genes (111): ABCA2, ACADSB, ACHE, ACOT11, AKAP7, ALDH18A1, AMZ2, ARHGAP28, ATOSA, ATP2B2, AURKB, B4GALT6, BCL2L2, CA12, CARD14, CAV1, CCDC82, CMKLR1, CPEB2, CPEB4, CSF2RB, CYB561, CYP26B1, DGKA, EGF, ELOVL7, ESRRG, EZH1, FAM78B, FKBP5, FMO3, FNIP1, FRS2, GAL3ST4, GHR, GLS2, GMFB, GNA13, GRAMD1C, HIF3A, HJURP, HLF, HPS3, IGF2BP3, IL18BP, IL20RB, INTS9, KCNAB1, KHK, KIAA0930, LANCL1, LARS2, LGR4, LTF, MBNL2, MBTPS2, MEST, MID1, MME, MYRIP, NKIRAS1, NSUN7, NT5C3A, NUBPL, PAQR3, PCDHGB5, PDE7A, PDSS2, PGCKA1, PITPNB, PLA2G15, PTPDC1, RAD23B, RALB, RAP1A, RMI1, RNF185, SAMD12, SCAI, SGPL1, SH2D4A, SHROOM2, SLC12A8, SLC37A2, SLC51A, SLK, STK38L, SUGCT, SULT1A3, SYBU, SYTL4, TARS1, TBC1D13, TESK2, TLE2, TMEM156, TMEM232, TNFRSF10C, TNFSF15, VIPR1, WDHD1, WDR62, WDR72, XPO7, ZCCHC7, ZFYVE28, ZNF433, ZNF549, ZNF583, ZNF772, ZNF844

Column: 13073_2016_339_MOESM3_ESM.xls-KIRC_N-hugo_id
Genes (569): AAK1, ABCB9, ABCD3, ABCG2, ACBD5, ACCS, ACHE, ACKR4, ACSL4, ADCK1, ADIPOR1, ADPRH, AGO1, AGO2, AGPS, AKAP12, AKAP7, AKNA, AKR1E2, AKR7L, ALDH18A1, ALDH3A2, ALDH3B1, ALG10B, ALG6, ANKRD6, ANO10, ANP32E, AP2A1, APOBEC3D, APOL1, APPBP2, ARHGAP28, ARHGAP5, ARHGEF15, ARMC5, ARMC6, ASB13, ASB3, ATG4C, ATL2, ATP2B1, ATP5MF, ATPAF1, BAALC, BCAR3, BID, BTBD3, BTBD9, C1orf116, C1orf198, C5AR2, C8orf58, CAAP1, CABYR, CACNB2, CACNB4, CALD1, CAP2, CAPN2, CASP10, CASQ2, CASZ1, CCDC126, CCNG2, CCR6, CCRL2, CD164, CD4, CD79B, CD99, CDC25C, CDC42EP4, CDK12, CEACAM21, CENPP, CEP112, CEP15, CFAP69, CHAMP1, CHEK1, CHN1, CHTF8, CLCN4, CLCN6, CLDN7, CLPB, CNEP1R1, CNTNAP3, COL16A1, COPB2, CORIN, CPEB2, CPNE3, CPNE8, CRBN, CRYZ, CSE1L, CTF1, CUL3, CWF19L1, CYB561D1, CYBRD1, CYP26B1, DAXX, DBNDD1, DCLK2, DDX24, DEDD, DENND1C, DENND5B, DGAT2, DHRS13, DHRS4L2, DHX36, DHX57, DISC1, DMD, DNAI7, DNAJA4, DOK5, DOP1B, DPEP2, DUS2, DYNC1LI2, ECE1, ECT2, EDIL3, EIF4H, ELP2, ENDOV, ENOSF1, ENOX1, ENOX2, ENPP5, EPB41L2, EPS15, EPS8, ERCC8, ERLIN1, ERMAP, ESR1, ETV1, EXOC6, EZH2, FAM111A, FAM234A, FAM76A, FBXL5, FBXO3, FCGR2B, FERMT2, FEZ2, FGD4, FGF13, FGF14, FKTN, FOXP1, FRS2, FSTL1, FZD6, GABPA, GAR1, GCH1, GEMIN5, GFM1, GLG1, GMPS, GNE, GPD2, GPER1, GPNMB, GPR155, GPRASP3, GPSM2, GRM8, GSKIP, GSTA4, GTF2H2, GUCY1B1, GULP1, HACD3, HAUS6, HDAC8, HDAC9, HDHD5, HLA-DQB1, HLA-DQB2, HMGCR, HNRNPR, HOMER2, HOXD1, HPGD, HPSE, HSD17B4, HSPA13, HSPA1L, HYOU1, IFNGR1, IFNLR1, IGSF8, IKBKG, IL17RE, IL18BP, IL1RAP, IL20RB, IL33, ILDR1, INPP5J, INSR, IP6K1, IPCEF1, IPO8, IQSEC2, IRAK4, IREB2, IST1, ITCH, ITGB4, ITPRIP, ITPRIPL1, KANK2, KANSL1L, KAT7, KCNAB1, KCNIP2, KCNN3, KHK, KIAA0930, KIF17, KLHL12, LAMA4, LARS1, LARS2, LAX1, LETM2, LIG4, LIN54, LIN7C, LIPA, LIPG, LMNB2, LNX1, LPCAT3, LRRC75A, LUC7L, LY6G5C, LYN, LYPLA1, LYSMD3, MANSC1, MAP2, MAP2K5, MAP9, MARCHF7, MASP1, MBTPS2, MCCC1, MCM3, MDM2, ME1, MFN1, MFSD1, MINDY3, MKRN2, MORN4, MRO, MRPL42, MS4A7, MTDH, MTFR1, MTREX, MVK, MXI1, MYRIP, NADK2, NAE1, NAPG, NCEH1, NCKAP1L, NCOA4, NCSTN, NDRG3, NECAB1, NEIL2, NEK1, NEK2, NEK4, NEMP1, NFIA, NFS1, NIF3L1, NKIRAS1, NOL11, NPIPB5, NR4A3, NSUN7, NUFIP2, NUP153, NUP54, OGDH, OGFOD1, OVGP1, P2RX5, PAICS, PAIP1, PALM2AKAP2, PALS1, PAPSS2, PARP3, PBLD, PCBP4, PCCA, PCGF5, PCSK5, PCYT2, PDE2A, PDE4A, PDE6G, PDE7A, PDE7B, PDGFC, PDHX, PDLIM5, PEF1, PEG3, PEX14, PFKFB4, PHF6, PHTF2, PI4K2A, PI4KB, PIH1D2, PIK3AP1, PIK3C3, PITPNB, PITPNM1, PLA2G6, PLEKHM1, PLEKHO2, PLSCR4, PNKD, POFUT3, POGK, POLD1, POLD3, POLM, PORCN, PPARA, PPARG, PPM1A, PPM1B, PPM1L, PPP1CB, PPP3CA, PRELID3A, PRKAB2, PRKACB, PRKCQ, PRPS2, PSMD2, PSMD5, PTDSS1, PTHLH, PTP4A1, PTPN13, PTPN3, PTPRA, PUS7L, PYROXD1, RAB23, RAB3IP, RAD54L2, RALGPS2, RAPGEF1, RASL12, RBBP8, RBL2, RBPJ, RC3H2, RCC1L, RERG, RHBDL2, RHEBL1, RMC1, RNF138, RNF185, RNF216, RPS6KA1, RPS6KA5, RRM1, RRN3, RSPH3, RUNDC3B, RUNX2, S100A16, SAAL1, SACM1L, SASS6, SCAMP1, SCAMP5, SCFD1, SDCBP2, SEC23A, SEC24B, SEC61A1, SEMA4F, SENP5, SERPINA3, SERPINF2, SEZ6L2, SGPL1, SGSH, SH3TC2, SHC4, SHF, SINHCAF, SIRT1, SKA1, SKAP2, SLC10A7, SLC11A2, SLC16A7, SLC25A16, SLC25A19, SLC25A24, SLC25A30, SLC2A9, SLC35A3, SLC35D4, SLC39A10, SLC39A14, SLC47A1, SLC51A, SLC7A8, SMAD3, SMARCD3, SMIM8, SMPD3, SNAPC2, SNX13, SOAT1, SP4, SPAG9, SPDYE8, SPTBN1, ST3GAL3, ST7L, STAM, STAT6, STEAP1B, STK26, STK4, STRBP, STXBP4, SUGCT, SUPT5H, SYT17, SYTL4, TBC1D15, TBC1D22B, TCAF1, TCEANC, TCF12, TCF20, TCF7, TDG, TENT2, TENT4B, TES, TFEC, TFPI, TFRC, TGFBR1, TGOLN2, THEM4, THOC5, TICRR, TIGD6, TLCD1, TLE2, TMEFF1, TMEM132A, TMEM135, TMEM232, TMEM67, TMEM80, TMEM8B, TMEM9B, TNFRSF10C, TNPO1, TPD52L2, TPSAB1, TRABD, TRAPPC12, TRIM32, TRIM37, TRIM5, TRIM68, TSPAN5, TTBK2, TTC23, TUBB3, TUBGCP2, TUBGCP3, TULP3, UBA3, UBXN7, UCHL1, UGDH, UGP2, UGT8, UHRF1, UNG, UROS, USP2, USP46, USP6, UTP15, VAV3, VEPH1, VIPAS39, WASHC4, WDR25, WDR89, XPC, XPO7, XRN2, YWHAZ, ZBTB37, ZBTB43, ZDHHC23, ZEB1, ZFR, ZHX1, ZNF143, ZNF180, ZNF202, ZNF214, ZNF229, ZNF232, ZNF260, ZNF317, ZNF385A, ZNF395, ZNF433, ZNF502, ZNF507, ZNF559, ZNF566, ZNF570, ZNF583, ZNF595, ZNF596, ZNF611, ZNF615, ZNF662, ZNF680, ZNF707, ZNF714, ZNF772, ZNF805, ZNF84, ZNF844, ZNF85, ZNF92, ZSCAN20, ZSCAN22, ZSCAN31

Column: 13073_2016_339_MOESM3_ESM.xls-KIRC_S-hugo_id
Genes (738): AACS, AASDHPPT, ABCA2, ABCB9, ABCD3, ABCG1, ACADM, ACADSB, ACE, ACHE, ACLY, ACOT11, ACSF2, ACSL1, ADAM9, ADIPOR1, ADORA2A, ADPRH, AGO1, AGPAT1, AGTPBP1, AIRIM, AK3, AKAP7, ALCAM, ALDH18A1, ALDH1L1, ALDH3B1, ALG10B, ALKBH8, ALOX15B, AMD1, AMMECR1, AMZ2, ANAPC4, ANGPT1, ANK2, ANKIB1, ANKRD12, ANKRD28, ANO10, AOX1, AP1B1, AP1G1, AP2A1, API5, APLP2, AQP9, ARAP1, ARCN1, ARFIP1, ARHGAP19, ARHGAP27, ARHGAP28, ARHGAP32, ARHGAP44, ARHGEF10L, ARHGEF15, ARHGEF7, ARID2, ASB13, ASB2, ATF7, ATG4A, ATL2, ATOSA, ATP11C, ATP2B1, ATP2B2, ATP9A, AURKB, AURKC, B4GALT6, BAIAP3, BBS9, BCL2L2, BCL6, BCL6B, BDH1, BIVM, BLTP3B, BNC2, BTBD8, BTBD9, BTK, C20orf204, C5AR2, C5orf22, CA12, CACNA1D, CACNB2, CALD1, CARD14, CASP10, CASP2, CASP7, CASP8AP2, CASQ2, CAV1, CCDC68, CCDC82, CCNC, CD200R1, CD4, CD99L2, CDC42SE2, CDH1, CDH11, CDKL2, CDON, CENPL, CEP112, CEPT1, CFAP91, CHD1L, CHIC1, CHM, CHP1, CLCN6, CMKLR1, CMTR2, CNOT10, CNOT6, COASY, COPB2, COQ10A, CPD, CPEB2, CPEB4, CPM, CPNE2, CPNE3, CPNE5, CPNE8, CPT1C, CRACR2B, CRPPA, CSE1L, CSF2RB, CSRNP1, CTDSPL2, CTNNBL1, CUL1, CWF19L1, CYB561, CYB561D1, CYFIP1, CYP26B1, CYP4V2, CYTH1, DAPK1, DAXX, DCAF7, DCUN1D2, DDX3X, DDX6, DENND10, DENND1A, DENND1C, DGCR8, DGKA, DHX32, DHX35, DHX57, DIAPH2, DNAI7, DNAJB2, DNAJC24, DNAJC3, DOCK4, DOCK8, DOLPP1, DOP1B, DPH6, DPP3, DTX3L, DUSP19, DYNC1LI2, ECT2, EDA, EGF, EIF3L, EIF4G2, EIF4H, ELMO2, ELOVL7, ELP2, ELP3, EML4, ENOX2, EOGT, EPB41L2, EPB41L5, EPS15, EPS8, ERBB2, ERLIN1, ERMAP, ERMP1, ESRRG, EVI5, EXOC2, EXOC4, EXOC6, EXOG, EXT2, EYA2, EZH1, F3, FAH, FAM120A, FAM120C, FAM135A, FAM53C, FAM78B, FANCE, FASTKD3, FAXDC2, FBXL2, FBXL5, FBXO3, FBXW7, FCHO2, FCSK, FGD4, FKBP5, FKTN, FLVCR2, FMO3, FNBP1L, FNIP1, FNTB, FOXO3, FRS2, FTO, FYB1, FZD6, GAA, GAB3, GAL3ST4, GALNT11, GAPVD1, GCNT2, GFM1, GHR, GLS2, GMFB, GNA13, GNB4, GNE, GNS, GPD2, GPN1, GPNMB, GPR180, GPRASP2, GPRASP3, GPX3, GRAMD1C, GRSF1, GSTCD, GTF2IRD2, GULP1, GYS1, H2BC18, HACE1, HAUS6, HDAC11, HHAT, HIF3A, HINT3, HJURP, HLF, HMGCR, HMGCS1, HNRNPUL1, HOOK1, HOXD1, HPGD, HPS3, HPS5, HSD17B4, HSDL2, HSP90B1, HSPA1L, HSPH1, HYCC2, IARS1, IBTK, IFNGR1, IFNLR1, IGF2BP3, IKZF2, IL18BP, IL20RB, IL33, INPP4A, INTS14, INTS9, IQCE, IQGAP2, IRAK4, IRF8, IST1, ITGA2, ITGB1, ITGB4, ITIH5, ITPRID2, ITPRIP, ITSN1, JAM2, KANK1, KAT7, KCNAB1, KCNJ15, KCNN3, KCTD9, KDM7A, KHK, KIAA0930, KIF21A, KIF3B, KITLG, KLHL12, KLHL7, KLHL8, KPNA6, KREMEN1, LAMB3, LANCL1, LARS1, LARS2, LDLR, LGR4, LIMA1, LIN54, LIPA, LMBRD1, LMLN, LNX1, LRIG1, LRP2BP, LRRC75A, LRRC8A, LTF, LYPLA1, LYRM9, MAGI3, MAGT1, MAN2B2, MANBA, MAP2K4, MAP4, MAP4K3, MAPKAP1, MAPKAPK3, MAPKBP1, MARCHF7, MBNL2, MBOAT1, MBTPS1, MBTPS2, MDM2, MDM4, MECP2, MED1, MED23, MEIS2, MERTK, MEST, METAP1, MFAP3, MFN2, MFSD1, MID1, MIOS, MITF, MKNK2, MKRN2, MME, MMS22L, MOK, MORC4, MORN4, MRS2, MSH6, MSR1, MTF2, MTM1, MTR, MVK, MYLK, MYO5C, MYRIP, NADK2, NAT10, NAXD, NBEA, NCDN, NCEH1, NCKAP1L, NCKAP5, NCOA4, NCOA7, NCSTN, NDRG1, NDRG3, NEK4, NEMP1, NF2, NIPA1, NKIRAS1, NLGN4X, NMD3, NPIPB5, NPLOC4, NR3C2, NRAS, NRCAM, NRDC, NSUN2, NSUN7, NT5C3A, NUBPL, NUP155, NUP58, OGDH, OGFOD1, P2RX5, PADI2, PALS1, PAPSS2, PAQR3, PARN, PAX6, PCCA, PCDHGA9, PCDHGB5, PCSK5, PDE1B, PDE4D, PDE7A, PDE8A, PDE8B, PDGFC, PDLIM5, PDP1, PDSS2, PDXDC1, PEG3, PEX1, PFKM, PGCKA1, PHLDB2, PICALM, PIGB, PIGG, PIK3AP1, PIK3R1, PIP5K1B, PITPNB, PKN2, PLA2G15, PLCB3, PLCB4, PLEKHA2, PLEKHB2, PLEKHM1, PLEKHO2, PMEL, PMS2, POLK, PPARG, PPFIA1, PPFIBP1, PPME1, PPP1CB, PPP1R16B, PPP3CA, PPP6R3, PPT1, PRKCI, PRMT3, PRMT9, PRP4K, PSAP, PSMD2, PTCH1, PTPDC1, PTPN3, PUM1, PUS7, PYROXD1, QTRT2, RABGAP1L, RAD23B, RAD52, RALB, RALGPS2, RAP1A, RAPGEF1, RASA3, RASGRP1, RAVER2, RBL2, RBPJ, RC3H2, RCAN1, RCBTB2, RCOR3, RFWD3, RHOBTB1, RINT1, RIOK3, RIPK3, RLF, RMI1, RNF144A, RNF170, RNF185, RNF38, RNGTT, RPS6KA1, RPS6KA2, RPTOR, RRN3, RUNDC1, RUNDC3B, SACM1L, SAMD12, SASH1, SBF2, SCAI, SCIN, SCLY, SEC14L1, SEC23IP, SEC61A1, SECISBP2L, SEL1L3, SEMA4F, SEMA6A, SENP2, SERINC1, SEZ6L2, SGK2, SGMS1, SGPL1, SH2D4A, SH3BP4, SHE, SHOC2, SHROOM2, SHTN1, SINHCAF, SIRAL2, SIRT1, SKAP2, SLC11A2, SLC12A2, SLC12A8, SLC13A3, SLC16A7, SLC18B1, SLC19A2, SLC1A3, SLC23A2, SLC25A16, SLC25A30, SLC25A36, SLC26A4, SLC27A4, SLC35B2, SLC35B4, SLC37A2, SLC37A3, SLC38A2, SLC38A9, SLC39A10, SLC39A14, SLC3A1, SLC51A, SLC75A1, SLC7A8, SLC8A1, SLCO2B1, SLK, SMAD3, SMAP2, SMARCC1, SMARCD3, SMIM8, SMYD3, SND1, SNX13, SPIRE1, SPNS2, SRBD1, SRC, SRPK1, ST6GALNAC3, STAM, STARD5, STAT5A, STK26, STK35, STK38L, STK4, STMN1, STXBP4, STYX, SUCLA2, SUCLG2, SUCO, SUGCT, SULT1A3, SYBU, SYTL4, TAB2, TARS1, TBC1D13, TBC1D14, TBC1D15, TBC1D22B, TBC1D23, TBCK, TBL1XR1, TCF12, TCF7L2, TDP2, TDRD7, TESK2, TFCP2L1, TFEB, TFPI, TFRC, TGFBR1, TGM2, THAP9, TIMM50, TLE2, TLK1, TLN2, TM6SF1, TMEM135, TMEM143, TMEM144, TMEM168, TMEM182, TMEM232, TMEM260, TMEM8B, TNFRSF10C, TNFRSF1B, TNFSF15, TNIP1, TNPO1, TOM1L2, TP53, TP53BP2, TRIM33, TRIM37, TRPM2, TSLIG3A, TSPAN11, TSPAN12, TTBK2, TTC19, TTC27, TTC39B, TTYH2, TUBB3, TUBD1, TUBGCP2, TXNIP, TYW1, UBE2Q2, UBR4, UGP2, UPRT, USP10, USP2, USP3, USP30, USP33, USP7, VIPR1, VLDLR, VMP1, VNN1, VPS50, VRK2, WAPL, WASHC4, WDHD1, WDR25, WDR62, WDR72, WDR75, WWC3, XIAP, XPO7, XRN2, YTHDF3, ZBED8L, ZBTB16, ZBTB43, ZBTB49, ZCCHC7, ZDHHC5, ZEB2, ZFP1, ZFR, ZFYVE16, ZFYVE28, ZNF136, ZNF141, ZNF180, ZNF260, ZNF274, ZNF347, ZNF395, ZNF433, ZNF445, ZNF540, ZNF549, ZNF566, ZNF57, ZNF583, ZNF596, ZNF606, ZNF644, ZNF680, ZNF772, ZNF844, ZSCAN20, ZYG11B
